Paper: PMC9440545
Source: Rummagene, which extracts columns of genes from supplementary tables. Genes are given as human symbols even where the study used another organism, and not in the table's order.

Column: 12890_2022_Article_2130.nxml--Unnamed_0
Caption: and the value of prediction of the clinical outcomes via DEGs was verified (Table **1**)  Survival analysis of the top 10 up-regulated and down-regulated genesTop 10 of the up-regulated DEGsFKBP5TSC22D3DDIT4L (cut-off = 9.305)DDIT4L (cut-off = 8.951)ICA1FRAT1ADORA3TFCP2L1FARP1PP2447Top 10 of the down-regulated DEGsAMFR (cut-off = 10.391)AMFR (cut-off = 10.614)CTSZPPP3R1MYOM2 (cut-off = 9.843)MYOM2 (cut-off = 10.211)MYOM2 (cut-off = 10.348)MYOM2 (cut-off = 10.751)UNC45ACD86C21orf57IL18BPDCAL1
Genes (14): ADORA3 CD86 CTSZ FARP1 FKBP5 FRAT1 ICA1 IL18BP PPP3R1 TFCP2L1 TRABD TSC22D3 UNC45A YBEY
